Paper: PMC12376460
Gene lists read by software from the paper's tables and supplementary files (Rummagene). Names were converted to human gene symbols, whatever the organism studied; row order is not kept.

Column: 12885_2025_14798_MOESM2_ESM.xlsx-Sheet1-Gene_intersection_between_gene_methylation_and_gene_eqtl_expression_analysis
Genes (151): ACTN4, ADD3, AHRR, AMDHD1, ANKS1A, APOM, ARPC3, ATXN10, B9D2, BAMBI, BICC1, BIK, BRD3, C4A, C4B, CAMTA2, CAPN1, CATSPER1, CCDC47, CCM2, CFDP1, CHD7, CHMP2A, CLDN4, CNNM2, COPS3, CORO6, CRPPA, CTDP1, CYB5R3, CYP21A2, DAGLA, DNAJB13, DNAJC17, DR1, DYNLRB1, ECHDC2, EEF1A2, EFCAB5, ERBB2, EXOC3, FANCA, FASTKD4, FOXO1, FTCD, GABBR1, GNL1, GPBAR1, H1-7, HAL, HAUS3, HEXIM1, HLA-DPB1, HLA-E, HLA-F, HLA-G, HNRNPUL1, ICAM1, IKZF3, ILF3, INTS7, IQGAP1, IRGM, ISG20, ITCH, ITGB1BP1, KCNN3, KCNQ1, LAMC1, LINGO4, LMBR1L, LRCH1, LTA, LTBP3, LY96, MED1, MEPCE, MIER1, MMEL1, MPRIP, MYH7B, MYO9A, NACAD, NAPSA, NDUFA12, NR1H2, NR1H3, NRG1, NTN5, ORMDL3, P2RY11, PARP6, PBX2, PCNT, PCSK7, PDGFB, PGAP3, PIGU, PIK3IP1, PILRB, POLR1H, PPP2R1B, PPT2, PTGER4, PTP4A3, QTGAL, RASIP1, RGL1, RNF39, RNF5, ROBO1, RPL28, RPS5, SIK2, SLC44A2, SMAD6, SPATS2L, SSH2, STAG3, STIMATE, TAGLN, TAP1, TET2, TMED6, TMEM131, TMEM87B, TNF, TNFSF14, TNXB, TP53INP2, TRIM10, TRIM26, TRIM31, TRIM4, TSPAN32, TTC33, TYK2, UBE2L3, UBE2M, UHRF1, UTP11, WDR88, YWHAH, ZAP70, ZCWPW1, ZFYVE19, ZGPAT, ZNF300, ZNF446, ZNF641, ZNF837

Column: 12885_2025_14798_MOESM4_ESM.csv--Unnamed_2
Genes (438): ABCB10, ABO, ABT1, ACTG1, ACTN3, ACTN4, AHRR, ALDH7A1, AMDHD1, AMZ1, ANGPTL6, ANKLE2, ANKRD10, ANKRD11, ANKRD13A, ANKRD28, ANKS1A, ANO1, ANO9, ANTXR2, AP4M1, APBA1, APOM, ARHGEF12, ARHGEF19, ARPC3, ATG9B, ATIC, ATP8A2, AZGP1, B4GALNT4, B9D2, BAMBI, BICC1, BICDL1, BIK, BMP7, BNIP3L, BOC, BOLA1, BRD3, BRD3OS, BRSK2, BTBD3, BTNL2, C12orf43, C12orf76, C1QTNF12, C22orf15, C22orf31, C3, C6orf47, CABLES2, CAPN1, CATSPER1, CAVIN1, CBFA2T3, CCDC63, CCDC83, CCDC88B, CCND1, CCND2, CDH1, CDH3, CDX1, CENPW, CFDP1, CHCHD6, CHD7, CHST14, CHST3, CHST6, CILP2, CLDN3, CLIC1, CLPS, CLYBL, CNTD1, CNTNAP1, COL15A1, COL4A2, COLGALT2, COPS3, CORO6, CRADD, CRISPLD2, CSPG4, CUL3, CUX2, CXCR1, DAGLA, DDB2, DEGS2, DENND2D, DHX58, DIP2B, DIPK1B, DLC1, DNA2, DNAH1, DNAJB13, DNALI1, DOCK10, DPH1, DYNLRB1, ECHDC2, ECHS1, EEF1A2, EIF3G, ENTPD7, ENTREP2, ERGIC1, ERICH4, ERN2, ETV7, EXOC3, F2, FADS2, FAM135B, FANCA, FER1L5, FGF21, FHL3, FKBP5, FLCN, FLOT1, FOXO1, FRZB, G0S2, GAL3ST3, GALNT9, GAS7, GCSAML, GFI1, GGT7, GMEB2, GMFG, GNA12, GNMT, GOLGA3, GPA33, GPANK1, GPC2, GPD1, GPR35, GPSM3, GRAMD2A, GRB7, GRK1, GSDMA, GTF2A2, GTF2H4, H4C4, HAL, HAPLN4, HAUS3, HEATR3, HES5, HEXIM1, HFE, HHIP, HIP1, HLA-A, HLA-B, HLA-C, HLA-DMA, HLA-DMB, HLA-DOA, HLA-DOB, HLA-DPA1, HLA-DPB1, HLA-DQA1, HLA-DQA2, HLA-DQB1, HLA-DQB2, HLA-DRA, HLA-DRB1, HLA-DRB5, HLA-E, HLA-G, HMSD, HNRNPUL1, HPGDS, HRH3, HSD17B2, HSPA1L, HSPG2, IAH1, ICAM5, IDUA, INPP5B, IPO9, IQGAP1, IRGM, ISG20, ITCH, IZUMO1, JAM2, JUND, KANK3, KCNIP3, KCNQ1, KDM4B, KLF2, KLHDC8A, KRI1, LAMA5, LAMC1, LAMTOR4, LCE3A, LIME1, LMBR1L, LPCAT1, LRIG1, LRP1, LRP4, LRP5, LRRC34, LRRK1, LTBR, LY6G5C, LY6G6C, LY96, MAB21L3, MAMSTR, MARCKS, MCCD1, MEAF6, MED1, METRNL, METTL27, MICA, MICALL2, MMEL1, MPPED1, MRGPRX2, MRPS26, MUC2, MUC21, MUC5B, MUCL3, MXRA8, MYBPC2, NACAD, NAPSA, NDFIP1, NDUFA12, NEUROD2, NID2, NKX2-3, NOM1, NOS1, NOTCH4, NR1H2, NRG1, NRTN, NTN1, NTN4, NUAK2, NUDT19, NXN, NXPH4, OR10AD1, OR12D2, OR12D3, OR2H2, OR2L13, ORMDL3, PARD6B, PARP6, PATJ, PBX2, PCNT, PCSK7, PDGFB, PGAP3, PGAP6, PIGU, PIK3C2B, PIP, PISD, PITPNM2, PKNOX2, PKP3, PLD2, PLEKHG4B, PLIN5, PNKD, POLD1, POU2AF1, POU5F1, POU5F1B, PPM1F, PPP1R7, PRMT2IP, PRPF19, PRRC1, PRRC2A, PSORS1C1, PTGER4, PTPRA, PYGB, QSER1, QTGAL, QTRT1, RAMP3, RAPGEFL1, RASIP1, RIN2, RIPOR3, RMDN3, RMP24, RNF32, RPL18, RPS5, RXRA, S100B, SACK1E, SATB2, SCGB1D1, SCUBE3, SELENOM, SEMA3G, SEMA4B, SERPINB6, SETD9, SF3A3, SF3B2, SFTA2, SGK1, SHB, SIDT1, SIK2, SIRPD, SKI, SLC25A16, SLC27A5, SLC29A2, SLC2A8, SLC44A2, SLC44A4, SLC6A18, SLC6A19, SLC6A3, SLC6A7, SMAD3, SMAD4, SMC1B, SMIM24, SMIM3, SOS2, SPAG4, SPEF2, SPINK7, SPRED2, SPSB1, SRMS, STAT5A, STAT5B, STIMATE, STK39, SUFU, SUPT3H, SUPT4H1, SYNGAP1, TAF4, TANGO6, TAP1, TBCD, TCAP, TCEA2, TEKT4, TET2, TEX29, TGFB1, TGFBR3, TMCC2, TMED6, TMEM109, TMEM131, TMEM151A, TMEM181, TMEM190, TMEM87B, TMPRSS12, TNF, TNFRSF1A, TNS3, TNXB, TOP6BL, TP53INP2, TRANK1, TRIM15, TRIM26, TRIM27, TRIM31, TRIM40, TRPM8, TSBP1, TSC22D4, TSPAN31, TSPAN8, TTC22, TTC33, TTLL13, TUBA1A, TUBB, TYK2, UBR2, UGT8, UTP11, VARS1, VPS4A, VWA7, WDR88, YJEFN3, ZBTB12, ZBTB46, ZCWPW1, ZFP57, ZFP90, ZHX2, ZKSCAN1, ZMIZ1, ZNF19, ZNF300, ZNF391, ZNF423, ZNF446, ZNF514, ZNF57, ZNF641, ZNF70, ZNF709, ZNF79, ZNRF3, ZSCAN16, ZYG11A

Column: 12885_2025_14798_MOESM5_ESM.csv--SMR_analysis_of_gene_expression_eQTL_and_CRC
Genes (565): AAMP, ABHD11, ABHD12B, ABHD14B, ABHD6, ACSL5, ACSS2, ACTN4, ACTR1B, ADAM17, ADD3, ADM, AEN, AGER, AHR, AHRR, AMDHD1, ANKMY1, ANKRD27, ANKS1A, AP1M1, APC, APMAP, APOM, APPL1, ARFGAP3, ARFGEF2, ARHGAP42, ARPC3, ARPC5, ASAH2B, ATF6B, ATP1B1, ATP23, ATP5F1D, ATXN10, ATXN1L, B9D2, BAMBI, BANF1, BAP1, BATF3, BAZ2B, BECN1, BICC1, BIK, BLM, BLTP1, BLTP3A, BMP2, BNIP2, BORA, BRD3, BTF3, BTN2A2, BTN3A1, BTN3A2, BYSL, C16orf86, C1orf115, C20orf204, C4A, C4B, CA14, CACNB3, CAMTA2, CAPN1, CAPS, CARM1, CASP9, CATSPER1, CBFB, CCDC116, CCDC170, CCDC47, CCDC97, CCM2, CCND3, CCNE1, CCS, CD109, CD200R1, CD82, CD9, CDC42, CDCA8, CDK14, CDKN1B, CDKN2B, CEACAM4, CEBPA, CENATAC, CFDP1, CFL1, CFLAR, CHCHD5, CHD7, CHMP2A, CHRFAM7A, CILK1, CIMAP1A, CLDN4, CLN6, CLPTM1L, CNIH2, CNIH4, CNNM2, CNOT9, CNPY4, COL6A2, COMMD4, COPS3, COPS6, CORO6, CRABP2, CRAT, CRNKL1, CRPPA, CRTC3, CSGALNACT1, CSRNP2, CTDP1, CTSF, CTSS, CTSW, CWF19L1, CX3CR1, CXCL5, CYB5R3, CYP21A2, CYP27A1, CYP2S1, CYRIB, DAB2, DAGLA, DARS1, DCAF12, DCTN5, DDX55, DEF6, DEGS1, DENND6A, DERL3, DET1, DGKZ, DIP2A, DIS3, DIXDC1, DLL1, DNAJB13, DNAJC16, DNAJC17, DNAJC5, DNMT1, DNTTIP1, DPEP2, DPEP3, DR1, DUS2, DYNC1H1, DYNLRB1, ECHDC2, EDEM2, EDN1, EEF1A2, EEF1AKMT3, EFCAB14, EFCAB5, EFEMP2, EFTUD2, EGF, EIF6, ELAC1, EPS15L1, ERBB2, ERVK3-1, ESD, EXOC3, FADD, FAM13A, FAM168B, FAM216A, FAM89B, FAN1, FANCA, FANCE, FASTKD4, FBXO28, FCGR1A, FICD, FMN1, FMNL1, FN3KRP, FOXO1, FRS3, FSCN2, FTCD, FTCDNL1, G3BP1, GABBR1, GAL3ST4, GATA2, GBP3, GCDH, GGT1, GNL1, GNL2, GORASP1, GPANK1, GPBAR1, GPR160, GRAMD1C, GSAP, GSDMB, GSK3B, GSS, H1-7, H2AZ2, H2BC11, H4C8, H6PD, HAL, HAUS3, HEXIM1, HLA-DPB1, HLA-E, HLA-F, HLA-G, HMBS, HNRNPUL1, HPGD, HSD17B1, HSD17B12, HSP90AA1, HSPH1, HYCC2, ICA1L, ICAM1, ICAM3, ICOS, IDH2, IKZF3, IL33R, ILF3, IMP3, ING5, INSIG1, INTS7, IQGAP1, IRAG2, IRGM, ISG20, ITCH, ITGB1BP1, ITPR3, KCNC3, KCNK17, KCNN3, KCNQ1, KDM6B, KDM7A, KHDC1, KHK, KIF1C, KIF3C, KLC2, KLHDC10, KLHL25, LAMC1, LCN10, LINGO4, LMAN2L, LMBR1L, LMBRD2, LOC124902694, LPAR1, LRCH1, LRFN4, LRP3, LSR, LTA, LTA4H, LTBP3, LTO1, LTV1, LY96, MADD, MAF1, MAL, MAST2, MBLAC1, MCM7, MED1, MED20, MEOX1, MEPCE, MFN2, MIER1, MIMS1, MMEL1, MMP11, MOSPD3, MPRIP, MPZL2, MRPL4, MTARC1, MYH7B, MYO9A, MYRF, NAALADL1, NACAD, NAPSA, NCF2, NDUFA12, NDUFA2, NDUFA7, NECAP2, NENF, NEU1, NFIC, NIP7, NOMO1, NR1H2, NR1H3, NRG1, NT5C3B, NTN5, NUDT16L1, NVL, OAS1, OAS2, OPRL1, ORMDL3, OSBPL2, OTOF, OTULIN, OVGP1, OXLD1, P2RY11, P2RY13, P2RY14, PARP6, PBX2, PCGF6, PCNT, PCSK7, PDCD5, PDCD6IP, PDGFB, PEX6, PF4V1, PGAP3, PGBD1, PGM2L1, PHETA1, PHPT1, PI3, PIEZO1, PIGU, PIK3IP1, PILRB, PIP4K2C, PLA2G4A, PLK1, PNKP, PNMT, POC1A, POLA2, POLD2, POLR1B, POLR1H, POLR2B, POMC, PPCDC, PPDPF, PPFIA1, PPIF, PPP1R21, PPP1R35, PPP2R1B, PPT2, PRG4, PRKAA1, PRMT7, PROCR, PRXL2B, PSMD3, PTDSS2, PTGER4, PTK6, PTP4A3, PTPN1, PTPN23, QTGAL, RAB20, RAB3GAP2, RAB6A, RABAC1, RAD21, RAI1, RALY, RAP1GAP, RASIP1, RASSF6, RBBP5, RBM22, RBMS2, REV3L, RFX7, RGL1, RNASEL, RNF114, RNF185, RNF39, RNF43, RNF5, RNPEP, ROBO1, RPL10A, RPL14, RPL28, RPL37, RPL39L, RPS5, RPUSD2, RSBN1L, RUFY2, S1PR5, SCAMP2, SCIMP, SELENOM, SENP1, SFI1, SHROOM1, SIK2, SIN3A, SKP1, SLBP, SLC11A2, SLC20A1, SLC22A5, SLC25A12, SLC35D1, SLC37A4, SLC39A11, SLC44A2, SLC4A2, SLC5A6, SLC7A6, SLC9A3, SMAD1, SMAD6, SMARCAD1, SMARCC1, SMARCE1, SMCO4, SMPD3, SNIP1, SNPH, SPACDR, SPATS2L, SPIB, SRPK1, SSH2, SSH3, STAB1, STAG3, STBD1, STIM1, STIMATE, SUN1, SURF1, TAF1A, TAGLN, TANGO6, TAP1, TATDN3, TDRKH, TESK2, TET2, THEM4, TIMM29, TLR9, TM7SF2, TM9SF2, TMED5, TMED6, TMEM129, TMEM131, TMEM131L, TMEM141, TMEM163, TMEM209, TMEM70, TMEM87B, TMX4, TNF, TNFRSF10C, TNFSF14, TNXB, TP53BP2, TP53INP2, TRAPPC14, TRIM10, TRIM26, TRIM31, TRIM4, TRIM8, TRPV4, TSPAN32, TSPO, TTC33, TTLL1, TTLL4, TUB, TUBA1B, TUBA1C, TULP4, TXN, TXNDC15, TYK2, UBA52, UBE2D1, UBE2L3, UBE2M, UBE2Q1, UBE2R2, UCKL1, UFSP1, UMPS, UNC119B, USP3, USP38, UTP11, UTP4, VAV3, VCAM1, VIL1, VPS9D1, VWF, WBP4, WDR48, WDR55, WDR88, WDR97, XRRA1, YWHAH, ZAP70, ZCWPW1, ZFYVE19, ZGPAT, ZHX3, ZKSCAN8, ZNF142, ZNF165, ZNF300, ZNF446, ZNF468, ZNF517, ZNF641, ZNF664, ZNF837, ZSCAN22, ZSCAN9, ZYG11B

Column: 12885_2025_14798_MOESM5_ESM.csv--Unnamed_2
Genes (567): AAMP, ABHD11, ABHD12B, ABHD14B, ABHD6, ACSL5, ACSS2, ACTN4, ACTR1B, ADAM17, ADD3, ADM, AEN, AGER, AHR, AHRR, AMDHD1, ANKMY1, ANKRD27, ANKS1A, AP1M1, APC, APMAP, APOM, APPL1, ARFGAP3, ARFGEF2, ARHGAP42, ARPC3, ARPC5, ASAH2B, ATF6B, ATP1B1, ATP23, ATP5F1D, ATXN10, ATXN1L, B9D2, BAMBI, BANF1, BAP1, BATF3, BAZ2B, BECN1, BICC1, BIK, BLM, BLTP1, BLTP3A, BMP2, BNIP2, BORA, BRD3, BTF3, BTN2A2, BTN3A1, BTN3A2, BYSL, C16orf86, C1orf115, C20orf204, C4A, C4B, CA14, CACNB3, CAMTA2, CAPN1, CAPS, CARM1, CASP9, CATSPER1, CBFB, CCDC116, CCDC170, CCDC47, CCDC97, CCM2, CCND3, CCNE1, CCS, CD109, CD200R1, CD82, CD9, CDC42, CDCA8, CDK14, CDKN1B, CDKN2B, CEACAM4, CEBPA, CENATAC, CFDP1, CFL1, CFLAR, CHCHD5, CHD7, CHMP2A, CHRFAM7A, CILK1, CIMAP1A, CLDN4, CLN6, CLPTM1L, CNIH2, CNIH4, CNNM2, CNOT9, CNPY4, COL6A2, COMMD4, COPS3, COPS6, CORO6, CRABP2, CRAT, CRNKL1, CRPPA, CRTC3, CSGALNACT1, CSRNP2, CTDP1, CTSF, CTSS, CTSW, CWF19L1, CX3CR1, CXCL5, CYB5R3, CYP21A2, CYP27A1, CYP2S1, CYRIB, DAB2, DAGLA, DARS1, DCAF12, DCTN5, DDX55, DEF6, DEGS1, DENND6A, DERL3, DET1, DGKZ, DIP2A, DIS3, DIXDC1, DLL1, DNAJB13, DNAJC16, DNAJC17, DNAJC5, DNMT1, DNTTIP1, DPEP2, DPEP3, DR1, DUS2, DYNC1H1, DYNLRB1, ECHDC2, EDEM2, EDN1, EEF1A2, EEF1AKMT3, EFCAB14, EFCAB5, EFEMP2, EFTUD2, EGF, EIF6, ELAC1, EPS15L1, ERBB2, ERVK3-1, ESD, EXOC3, FADD, FAM13A, FAM168B, FAM216A, FAM89B, FAN1, FANCA, FANCE, FASTKD4, FBXO28, FCGR1A, FICD, FMN1, FMNL1, FN3KRP, FOXO1, FRS3, FSCN2, FTCD, G3BP1, GABBR1, GAL3ST4, GATA2, GBP3, GCDH, GGT1, GNL1, GNL2, GORASP1, GPANK1, GPBAR1, GPR160, GRAMD1C, GSAP, GSDMB, GSK3B, GSS, GSTT1, H1-7, H2AZ2, H2BC11, H4C5, H4C8, H6PD, HAL, HAUS3, HEXIM1, HLA-DPB1, HLA-E, HLA-F, HLA-G, HMBS, HNRNPUL1, HPGD, HSD17B1, HSD17B12, HSP90AA1, HSPH1, HYCC2, ICA1L, ICAM1, ICAM3, ICOS, IDH2, IKZF3, IL33R, ILF3, IMP3, ING5, INSIG1, INTS7, IQGAP1, IRAG2, IRGM, ISG20, ITCH, ITGB1BP1, ITPR3, KCNC3, KCNK17, KCNN3, KCNQ1, KDM6B, KDM7A, KHDC1, KHK, KIF1C, KIF3C, KLC2, KLHDC10, KLHL25, LAMC1, LCN10, LINGO4, LMAN2L, LMBR1L, LMBRD2, LPAR1, LRCH1, LRFN4, LRP3, LSR, LTA, LTA4H, LTBP3, LTO1, LTV1, LY96, MADD, MAF1, MAL, MAST2, MBLAC1, MCM7, MED1, MED20, MEOX1, MEPCE, MFN2, MIER1, MIMS1, MMEL1, MMP11, MOSPD3, MPRIP, MPZL2, MRPL4, MTARC1, MYH7B, MYO9A, MYRF, NAALADL1, NACAD, NAPSA, NCF2, NDUFA12, NDUFA2, NDUFA7, NECAP2, NENF, NEU1, NFIC, NIP7, NOMO1, NR1H2, NR1H3, NRG1, NT5C3B, NTN5, NUDT16L1, NVL, OAS1, OAS2, OPRL1, ORMDL3, OSBPL2, OTOF, OTUD7B, OTULIN, OVGP1, OXLD1, P2RY11, P2RY13, P2RY14, PARP6, PBX2, PCGF6, PCNT, PCSK7, PDCD5, PDCD6IP, PDGFB, PEX6, PF4V1, PGAP3, PGBD1, PGM2L1, PHETA1, PHPT1, PI3, PIEZO1, PIGU, PIK3IP1, PILRB, PIP4K2C, PLA2G4A, PLK1, PNKP, PNMT, POC1A, POLA2, POLD2, POLR1B, POLR1H, POLR2B, POMC, PPCDC, PPDPF, PPFIA1, PPIF, PPP1R21, PPP1R35, PPP2R1B, PPT2, PRG4, PRKAA1, PRMT7, PROCR, PRXL2B, PSMD3, PTDSS2, PTGER4, PTK6, PTP4A3, PTPN1, PTPN23, QTGAL, RAB20, RAB3GAP2, RAB6A, RABAC1, RAD21, RAI1, RALY, RAP1GAP, RASIP1, RASSF6, RBBP5, RBM22, RBMS2, REV3L, RFX7, RGL1, RNASEL, RNF114, RNF185, RNF39, RNF43, RNF5, RNPEP, ROBO1, RPL10A, RPL14, RPL28, RPL37, RPL39L, RPS5, RPUSD2, RSBN1L, RUFY2, S1PR5, SCAMP2, SCIMP, SCNM1, SENP1, SFI1, SHROOM1, SIK2, SIN3A, SKP1, SLBP, SLC11A2, SLC20A1, SLC22A5, SLC25A12, SLC35D1, SLC37A4, SLC39A11, SLC44A2, SLC4A2, SLC5A6, SLC7A6, SLC9A3, SMAD1, SMAD6, SMARCAD1, SMARCC1, SMARCE1, SMCO4, SMPD3, SNIP1, SNPH, SPACDR, SPATS2L, SPIB, SRPK1, SSH2, SSH3, STAB1, STAG3, STBD1, STIM1, STIMATE, SUN1, SURF1, TAF1A, TAGLN, TANGO6, TAP1, TATDN3, TDRKH, TESK2, TET2, THEM4, TIMM29, TLR9, TM7SF2, TM9SF2, TMED5, TMED6, TMEM129, TMEM131, TMEM131L, TMEM141, TMEM163, TMEM209, TMEM70, TMEM87B, TMX4, TNF, TNFRSF10C, TNFSF14, TNXB, TP53BP2, TP53INP2, TRAPPC14, TRIM10, TRIM26, TRIM31, TRIM4, TRIM8, TRPV4, TSPAN32, TSPO, TTC33, TTLL1, TTLL4, TUB, TUBA1B, TUBA1C, TULP4, TXN, TXNDC15, TYK2, UBA52, UBE2D1, UBE2L3, UBE2M, UBE2Q1, UBE2R2, UCKL1, UFSP1, UHRF1, UMPS, UNC119B, USP3, USP38, UTP11, UTP4, VAV3, VCAM1, VIL1, VPS9D1, VWF, WBP4, WDR48, WDR55, WDR88, WDR97, XRRA1, YWHAH, ZAP70, ZCWPW1, ZFYVE19, ZGPAT, ZHX3, ZKSCAN8, ZNF142, ZNF165, ZNF300, ZNF446, ZNF468, ZNF517, ZNF641, ZNF664, ZNF837, ZSCAN22, ZSCAN9, ZYG11B
